Gene lists read by software from the paper's tables and supplementary files (Rummagene). Names were converted to human gene symbols, whatever the organism studied; row order is not kept.

Genes (984): PIK3CA, UNG, CAMK2A, COX5A, HHEX, ADORA2B, SOD2, HLA-B, THBS3, LBP, PYCARD, ICAM1, NDUFAB1, ANAPC5, POLR2B, TLR2, GRK6, TUBB, BCAR1, NDUFS4, FLNB, TFAM, ATP6V1C1, EEA1, UBE2L6, TUBB3, XPO1, POLD1, IRAK1, COL3A1, SHC3, ADRB1, MRAS, EIF3E, BRCA1, WNT5B, IL6R, PIAS1, SEPTIN9, CARD9, NECTIN1, DSC2, CACNA2D3, PSMD3, PRKCA, RGS9, F2RL1, HLA-DPA1, ANAPC2, MLXIP, STAT1, FDPS, TJP1, UBE2J1, VCP, CREB1, MCRS1, EIF2AK3, GNAO1, ITCH, JAK1, CAT, C2, VDAC1, CLDN1, TP53INP1, AP2A2, FANCC, GATA3, TBK1, C5, GAD1, HTRA2, XBP1, MARCKSL1, NDUFA10, POLR3H, FANCF, HSPG2, DSG1, COL4A4, AP2S1, BMAL1, IRF7, WNT9A, RAB1A, MACROH2A2, GSK3B, EIF2AK4, ELK1, UBE2G2, CAPN1, ITGA5, ITGA2, CLTA, ATP6V0A2, LY96, HDAC3, DCTN4, GAPDH, MAD2L1, IL6, HDAC10, CRTC1, CANX, GRIN2A, TAF9B, GUCY1A2, GNAI3, PKN1, ALYREF, USP7, CLOCK, TRAF1, CLDN9, TGFB1, PLA2R1, PPP2R2C, EIF4G3, NDUFC1, APC2, TNFRSF1A, PRKAB1, KLC4, CD38, GNB4, CAMK2B, ARAF, HSPA1L, RAB1B, SLC2A4, COX7C, DSP, ARPC1A, FPR2, MAVS, ATF4, IFNAR2, UQCRQ, DRD2, ACTN2, RAF1, CLDN23, TCF3, ARRB1, ATG5, CSF2, LAMA4, GABBR2, MYC, ATP6V1H, LRRK2, BACE1, CBLC, SERPINB2, SOCS1, PPP3CB, SEC61G, NR5A2, CCNE2, GNA15, H2AC6, SLC2A1, POLR2E, TP73, PCNA, ENTPD3, CSNK2A2, RXRA, THOP1, PSMD1, MACROH2A1, H2AZ1, SLC18A2, GABRP, CACNA1C, NDUFA13, LYN, HDAC6, NCF2, PTEN, CHEK2, POLR1C, MAF, TLN2, NEDD4, NDUFA2, EPX, STAT5B, ITGB7, EIF3H, HLA-DRB1, DCLRE1C, SELPLG, COL2A1, HNRNPK, TCIRG1, RSAD2, NCK2, IL1R2, POLR2G, CDC27, DVL2, NFATC3, CD40, POLR2C, NDUFA11, MAP2K6, RNASEL, PLCG1, HK2, PDGFB, MSN, RORC, TRAF2, ITGAX, ITGB1, CRTC2, GYPC, SLC12A2, GABBR1, EEF1A1, TAF5, CEBPB, NDUFS2, PRKACB, CD81, PFN4, TAF4B, WNT7B, CSF1, CTNNB1, TLR6, TERT, COMP, TIRAP, GRIA1, FADD, PRKX, MYBL2, PPP2CA, PRKAA1, PDE7B, ATP6V1E1, WNT7A, ABL1, CRKL, ARPC5, SLC25A5, HIP1, TNFAIP3, GPSM1, POLR3E, AP2A1, H2BC12, RAN, H2BC26, DNAL4, MYBL1, PPP1CC, IL15RA, GNG4, PLA2G4E, KDELR3, BID, PDE3B, PDGFRB, MAPK3, MYH14, SDC2, BCL2L13, FZD4, HCFC1, ITGA11, ABL2, COX4I1, PLCB3, PSMD12, HSPA9, FLNA, C1S, H2BC17, PALB2, JAK2, HLA-DRA, DNAJB1, NDUFS1, TBPL1, IL1B, BNIP3, PSEN2, PRKAG2, RAP1A, CXADR, ITGB4, IL7R, LEPR, ACP5, PMS2, EZR, CYP27B1, SERPINB10, CCL20, GRK5, WASF1, SRSF1, UBA1, FBXW11, TLR4, FPR1, WNT6, CDK5R1, PSMD6, ATP5F1D, REST, PML, ITGA2B, NDUFS8, TJP2, LRP1, HDAC1, ITGB2, ACTB, PLCB4, RIPK1, TUBB2B, WNT3A, AKT2, PPP1CA, TMPRSS2, NDUFS3, MNX1, CREBBP, ARPC1B, PSMD4, CDC42, NDUFS7, GABRR2, WASF2, ATF2, C1R, ETS2, IRAK2, JAM2, CACNB4, CDKN1B, CREB3L1, PPP1CB, PLCB1, CSF3, E2F1, IDE, PPP3CA, IL12A, WNT10B, RCHY1, RPS6KA3, MET, CLDN3, CDC16, ATF1, DDB2, PDE2A, MAPK1, SOD1, ATP6V0E2, APOE, SND1, TCF7, KAT5, CASP3, MASP1, HDAC5, SERPINB6, COX6B2, MAOB, NXT1, FAAP24, IL2RB, FZD1, COL27A1, KAT2B, SAR1A, FANCE, JAM3, JAK3, FYN, RB1, COL11A1, FZD7, TAF6, ITPR3, ALS2, HSF1, NDUFB4, SRF, ATP6V1B1, DAXX, NDUFV2, PLEKHM2, KCNJ11, EIF2AK2, LEF1, MDM2, LAMB3, BBC3, SPHK1, RHOG, NOD2, CD74, STAT5A, DDX3X, ATP5PB, PTGS2, IL12RB2, CACNG4, ARHGEF26, CSK, RELA, NXT2, ICA1, PRKCD, TAB2, CAMK2D, WNT2B, CACNG8, LAMA2, FN1, CAMKK1, TRAF6, PLA2G4C, GABRG1, TUBA4A, OCLN, EMD, MAP3K1, GABRA3, PRPH, CBL, COX6B1, GNAI2, BUB1B, CCNB2, MYB, APAF1, H2AC25, CCNE1, CASP8, BIRC7, MYD88, NDUFA6, SRSF7, UQCRC1, POLH, UQCR11, CAMKK2, HBS1L, TOMM40, IFNB1, ETS1, GNG10, ATP5PO, FZD6, SERPING1, IRF1, NDUFV1, CCL2, BDNF, HLA-A, CXCL12, EME1, HLA-DMA, ITGA3, EIF4G1, ATP6V1E2, CAPN2, SLC8A1, PIK3R3, RAC1, IL1A, APOL1, GTF2I, RPS6KA1, IGF1R, GNA11, CD1D, TICAM1, MX1, BAX, WNT5A, KRT10, CD2AP, UQCRH, TGM2, CHEK1, HAP1, COL5A2, PRKCQ, PTK2B, CXCL3, TMPRSS4, PRKAB2, CXCL1, ITGA7, ATP5F1B, LCK, CTSS, CDC23, PLCG2, RRAS, CREM, F11R, DNAH2, MALT1, APBB1, SRSF9, ATP6V0A4, ENTPD8, LMNA, RAC3, E2F2, ARHGEF12, NUCLEOLIN, NOTCH1, CRTC3, RPA1, PIK3CB, IRF3, CACNG7, HTT, MAP2K1, CLEC7A, MYH9, FANCB, PER2, HBEGF, NRAS, CD86, SIRT1, NDUFS5, ROCK2, CALML5, TAF5L, WNT3, CXCL8, BRAF, EP300, KPNA2, H2BC21, SNRPB, NFKBIB, PINK1, COX6C, NOD1, HDAC4, POLR2L, CORO1A, ATRIP, TNFSF11, PPP2CB, NCSTN, CLK1, ATP6V1A, PDGFA, ARRB2, LAMA3, MAPT, GRK3, SNCAIP, CASP7, BCL2L1, RO60, PDE4A, HCLS1, ADCY9, CACNA2D4, TAF3, ATP6AP1, PTPN11, SEC61A1, PPP1R1B, HLA-G, COL5A3, PLA2G4B, SREBF1, ALOX5, NDUFA8, GJA1, SERPINE1, PPARA, LAMC1, CFTR, VDAC3, CR2, CFL1, MLH1, DNM3, COX8A, HBA1, IL23A, NFKB1, NEFM, POLR3B, TH, CD3E, TNFRSF11A, KPNA1, COL1A2, CXCL10, ITGB8, STAT2, CDH1, H2AC17, CASP1, COL4A1, CAMK4, UQCRC2, CDK6, PKP2, CLTC, HSPA5, GNAZ, SRSF2, COL1A1, YWHAH, CEBPA, PSMC3, NDUFB7, ERCC1, VCL, PSMD2, UBE2L3, NFYC, HLA-DQB1, GNAS, ITGA1, RELB, ATP6V0B, EIF2AK1, NDUFV3, SRSF6, NRP1, SRSF3, NFYB, POLE, CLDN15, RYR1, CACNA1B, BRCA2, ATP5MC3, DNAH1, VDR, RPS6KA2, ADIPOR2, SDHB, DDB1, UQCRB, MMP9, HLA-DPB1, GRIN3B, RACK1, BCL2L11, DAG1, TUBA1A, ATF3, NDUFS6, MYH10, CACNA1S, MTOR, GRIN3A, POLR3C, TOP3B, GNA12, NFATC2, ANAPC11, UBE2D2, STAT4, ITGA4, DNAJC3, NRF1, E2F3, IFNAR1, MAP2K7, PIK3CD, NDUFB9, ADA, VDAC2, BIRC3, HNRNPUL1, DYNC2H1, H3-5, RFXANK, FZD10, POLR2D, PDE4B, SPHK2, MSX2, POLR3G, MAPK14, AKT3, IKBKE, THBS4, FAN1, ATP5PD, SPN, MAP3K11, PDE8A, PER1, UBE2G1, EGR2, RAG1, APP, TNFRSF14, GNG11, TLR3, CTNNA1, HAT1, CCNA1, ATP5F1E, AP2B1, TNF, PTK2, RANBP3, DOCK1, STAT3, LAMC2, TMPRSS13, IL18R1, RAP1B, SERPINB9, BCL10, TUBB4B, HNF4G, NLRX1, CLTCL1, POLR2F, TYK2, SP100, ARHGAP10, TNNT2, PTAFR, INSR, MAP2K3, GPR37, CALR, APH1B, SNRPD1, DYNC1I1, SGCG, FZD2, PKM, PPP3R1, CDC20, CRK, POLR2A, IL2RG, COX7B2, NKX6-1, SNRPD3, GRB2, CFLAR, NUP214, CDC26, RPA4, HK1, HLA-C, ADAM17, ADCY7, ACTN4, HSPD1, FLNC, HDAC2, NDUFB10, SNCA, TPM3, ILK, DMD, CPE, CDC34, NDUFA7, CCND2, NDUFA1, RHOA, PSMC5, FZD5, DNAI1, FZD8, IRAK4, FAAP100, GNAL, UQCR10, IKBKG, CREB3L2, RAB9B, CREB5, PDIA4, FOSB, DNM1, RPA3, PTMA, CAV1, SKP2, RAE1, NLRP3, CPSF4, DLG4, MAP2K2, LAMP1, RILP, IL1R1, AKAP8L, ADCY6, CUL1, TOP3A, PRKACA, ITPR2, USP1, UCHL1, LAMP2, FANCD2, DNM2, EEF1A2, IFNGR1, EGR3, SERPINB13, SP1, IFNGR2, ATP5MC1, PSMC4, THBS2, BIRC2, LAMA1, COL4A6, C1QBP, SGCB, HSPB1, CCNA2, IL21R, TGFB2, TUBAL3, ANAPC10, PSMD14, TRIM21, ATP2A2, BRIP1, NFKB2, POLR3D, MRC2, TTN, POLI, TRADD, NUP98, HDAC8, CCL5, EGF, GABRA2, MME, YWHAE, COL5A1, PTPRN2, ATM, ATP6V0D2, KDELR1, ATP5F1C, YWHAB, SLC29A1, NDUFB5, CXCR1, DYNC1LI1, ANAPC1, PAX6, MAOA, POLR2H, PKN2, GNB5, TAF10, PSMD8, PRKAG1, PPP2R1A, PSMD11, H2AZ2, ENTPD1, NCAM2, TUBA3C, SIN3A, NECTIN2, PPP2R1B, NCAM1, CDH2, EIF4G2, ADAM10, XIAP, VEGFA, FOSL1, DLG1, PSME3, PRKCE, PTTG1, GTF2IRD1, CLTB, SLX4, CTTN, IRS1, BHLHA15, PSMD13, SKP1, CACNB3, REV3L, PXN, TAF13, STAT6, ARPC3, UBA7, KSR1, CCND1, ATP6V0C, GUCY1A1, JUP, CHUK, PPARG, RORA, FZD9, NFKBIE, CACNA2D1, RAC2, TNFRSF10A, CAV2, ITGAV, TRRAP, COX5B, FANCI, WNT16, GPS2, ATP6V0D1, C3AR1, TLR1, LDLR, SMAD2, PTPRZ1, TBP, CYBA, CYC1, CD8A, PLA2G4A, DERL1, H2BC5, PPP2R2B, MAPK10, RAB5A, VIM, GRIN2D, ATP5F1A, PKIA, MAPK11, KRT18, TELO2, TCF7L2, RAB5B, ITGA10, SERPINB1, SAR1B, CXCL2, POLD4, DIAPH1, IL11, EGFR, NTRK2, POLE3, IL18, NAE1, PRKAA2, IL15, GABRG2, CCND3, CD44, NCOR2, PKN3, FURIN, CDKN2C, TP53, HLA-DOB, ACTC1, TCF7L1, TGFBR2
Column: 41598_2017_19010_MOESM14_ESM.xlsx-LN1_vs_LN2-Unnamed_240
Caption: of each CoGE related to each 8 + 2 hallmarks. See also Supplementary Tables **7A**  Supplementary table 7A

Genes (6): CD3E, TAAR1, OR9A4, NPY5R, BCL2A1, FABP4
Column: 41598_2017_19010_MOESM14_ESM.xlsx-LN2_vs_LN3-Unnamed_31
Caption: of each CoGE related to each 8 + 2 hallmarks. See also Supplementary Tables **7A**  Supplementary table 7A

Genes (23): DAAM2, ELOC, TNFRSF10B, TAF5, YWHAH, NFKB1, DVL2, PPP2R5B, RGL2, GNB2, WNT3, SHISA5, GRB2, MAPK3, DNM2, TSC2, CCNB2, FGF11, VASP, PIK3C2B, STAT6, PPARD, ATF4
Column: 41598_2017_19010_MOESM14_ESM.xlsx-LN2_vs_LN3-Unnamed_41
Caption: of each CoGE related to each 8 + 2 hallmarks. See also Supplementary Tables **7A**  Supplementary table 7A

Genes (19): PIK3C2B, RGL2, YWHAH, DVL2, VASP, FGF11, MAPK3, FLOT1, GNB2, GRB2, ATF4, NFKB1, WNT3, ELOC, PYGB, TSC2, DAAM2, PPARD, CCNB2
Column: 41598_2017_19010_MOESM14_ESM.xlsx-LN2_vs_LN3-Unnamed_43
Caption: of each CoGE related to each 8 + 2 hallmarks. See also Supplementary Tables **7A**  Supplementary table 7A

Genes (28): MAPK3, GRB2, UBE2Q2, WNT3, ELOC, GNB2, TXNDC12, CCNB2, TSC2, YWHAH, PPP2R5B, ABCC1, NFKB1, CCDC12, SF3B5, DVL2, TNFRSF10B, RAD51, SHISA5, CDC34, PTPRM, PIK3C2B, HLA-B, STING1, ATF4, GSTK1, SYMPK, SH2B3
Column: 41598_2017_19010_MOESM14_ESM.xlsx-LN2_vs_LN3-Unnamed_45
Caption: of each CoGE related to each 8 + 2 hallmarks. See also Supplementary Tables **7A**  Supplementary table 7A

Genes (17): CCNB2, PPARD, GRB2, RGL2, FGF11, HDDC3, MAPK3, GMPPA, NFKB1, VASP, DVL2, PPP2R5B, WNT3, PDE6D, YWHAH, TSC2, GNB2
Column: 41598_2017_19010_MOESM14_ESM.xlsx-LN2_vs_LN3-Unnamed_47
Caption: of each CoGE related to each 8 + 2 hallmarks. See also Supplementary Tables **7A**  Supplementary table 7A

Genes (19): ATF4, WNT3, NFKB1, PPARD, GRB2, HLA-B, STAT6, DVL2, SLC11A2, PPP2R5B, FGF11, GNB2, DCTN6, MAPK3, DAAM2, RGL2, PTPRM, ELOC, COX4I1
Column: 41598_2017_19010_MOESM14_ESM.xlsx-LN2_vs_LN3-Unnamed_49
Caption: of each CoGE related to each 8 + 2 hallmarks. See also Supplementary Tables **7A**  Supplementary table 7A

Genes (60): VASP, ATP6V0B, MAPK3, CHMP5, GNB2, DVL2, ARAP1, CCNB2, RPL13A, STX6, CFB, PIN1, PIGG, CHMP6, PPP2R5B, UBE2Q2, DPAGT1, DAAM2, SEMA4F, DNM2, CCDC12, XBP1, GRB2, PTPRM, DCTN6, DCP1B, PPARD, NTN4, WNT3, B4GALT5, SLC11A2, ATF4, SYMPK, NFKB1, DNASE2, SF3B5, MRPL23, SIL1, STING1, SRPRA, SLC33A1, EDC4, HLA-B, SRPRB, HARS2, SH2B3, FGF11, DNAJC6, TSC2, BRK1, ST3GAL3, ALOX15B, PAFAH1B3, ELOC, CDC34, MRPS15, STAT6, TNFRSF10B, FUT4, RPP25L
Column: 41598_2017_19010_MOESM14_ESM.xlsx-LN2_vs_LN3-Unnamed_51
Caption: of each CoGE related to each 8 + 2 hallmarks. See also Supplementary Tables **7A**  Supplementary table 7A

Genes (56): MAPK3, COASY, CCNB2, DNASE2, XYLT2, FUT4, TAF5, OXSM, SAT2, EHMT2, YWHAH, GSTK1, DPAGT1, NDUFV1, ABCC1, BDH1, MRPL23, SHISA5, TSC2, PIGG, NFKB1, PYGB, B4GALT5, NDUFB9, RPL13A, PPP2R5B, PAFAH1B3, COX4I1, DVL2, ATF4, PPARD, PIK3C2B, ELOVL1, SLC11A2, WNT3, PEX6, MRPS15, ELOC, STX6, SLC33A1, FLOT1, GGPS1, GNB2, ALOX15B, VASP, GMPPA, PDE6D, TNFRSF10B, ST3GAL3, GRB2, ATP6V0B, HDDC3, ADPGK, NFS1, RGL2, FGF11
Column: 41598_2017_19010_MOESM14_ESM.xlsx-LN2_vs_LN3-Unnamed_53
Caption: of each CoGE related to each 8 + 2 hallmarks. See also Supplementary Tables **7A**  Supplementary table 7A

Genes (32): CHMP5, VASP, ARAP1, GRB2, SRPRB, PTPRM, YWHAH, NFKB1, HLA-B, DNAJC6, GNB2, DNM2, MAPK3, RPL13A, TSC2, SRPRA, UBE2Q2, WNT3, STING1, ELOC, CHMP6, STAT6, MRPS15, RPP25L, TNFRSF10B, DVL2, PIN1, MRPL23, ATP6V0B, ATF4, CDC34, CFB
Column: 41598_2017_19010_MOESM14_ESM.xlsx-LN2_vs_LN3-Unnamed_55
Caption: of each CoGE related to each 8 + 2 hallmarks. See also Supplementary Tables **7A**  Supplementary table 7A

Genes (20): SND1, FGF11, WNT3, MAPK3, GRB2, DAPK3, GSTK1, HLA-B, TFG, MLLT1, PPARD, H2BC21, DVL2, ATF4, YWHAH, NFKB1, RAD51, ABCC1, PBX3, ELOC
Column: 41598_2017_19010_MOESM14_ESM.xlsx-LN2_vs_LN3-Unnamed_57
Caption: of each CoGE related to each 8 + 2 hallmarks. See also Supplementary Tables **7A**  Supplementary table 7A

Genes (27): RAD51, NDUFV1, H2BC21, ATP6V0B, DNM2, GNB2, TAF5, GRB2, ATF4, KLC4, WNT3, CCNB2, FURIN, COX4I1, SND1, NDUFB9, NFKB1, DVL2, CDC34, MAPK3, STAT6, YWHAH, TNFRSF10B, SERPINB6, XBP1, CFB, HLA-B
Column: 41598_2017_19010_MOESM14_ESM.xlsx-LN2_vs_LN3-Unnamed_59
Caption: of each CoGE related to each 8 + 2 hallmarks. See also Supplementary Tables **7A**  Supplementary table 7A

Genes (110): AVPR1A, STK4, VDAC2, PPP2R1B, ME1, INPP5B, NTRK2, AR, PRKAG2, CD38, INPP4B, CDC25A, TSC2, CTNNB1, DAGLA, MAGI1, PIK3AP1, ATP6V1A, USP7, EPHA2, SYNJ1, PIK3C2B, CLTB, MECOM, BMPR1B, CHEK1, BMP2, PLCD3, NRG2, XIAP, RAP1A, GNAL, SOCS6, FLNB, FADS2, TAF13, UNC13A, SOCS5, NCOR1, GNAI3, MAP2K3, ARAP3, ERC1, ADCY9, ITGB8, NCOA2, HK2, ACOX1, MAP4K4, EIF4B, NFKB1, DNM1L, INPP1, IPPK, CACNG8, STS, DUSP10, UBC, STAT3, FN1, INPP5A, ZMAT3, SP1, ABL2, PHKB, ANAPC1, STAM2, CDC14A, HSD17B12, THRB, PPP3CA, MTOR, LRP6, RAPGEF6, BAG4, WWC1, NRAS, SESN1, ACSL5, PPP1CB, DAG1, SLK, SPRED1, SLC2A1, FOXO3, BCL10, VEGFA, TAF3, IRAK1, NF2, PAK6, RPS6KA2, HSP90AB1, PPP2R2B, TAF8, BCAR1, IGF1R, PGAM5, NFATC3, RIPK1, DIO1, CAB39, ATP2A2, MALT1, EP300, CASP7, DNM2, SPP1, TIAM1, ATG12
Column: 41598_2017_19010_MOESM14_ESM.xlsx-LN2_vs_LN3-Unnamed_61
Caption: of each CoGE related to each 8 + 2 hallmarks. See also Supplementary Tables **7A**  Supplementary table 7A

Genes (89): BCL10, ANAPC1, ACOX1, STAT3, CDC14A, THRB, NRG2, GNAI3, CASP7, FLNB, BCAR1, PYGB, SP1, FOXO3, IGF1R, DNM1L, HK2, IPPK, PHKB, CAB39, ERC1, INPP5A, VEGFA, XIAP, DUSP10, PTPN1, NCOR1, ABL2, MALT1, SLC2A1, RAPGEF6, NF2, NRAS, RAP1A, CTNNB1, SYNJ1, PPP1CB, PIK3C2B, HSP90AB1, MAP2K3, TIAM1, PAK6, EP300, PPP2R1B, STK4, CHEK1, DIO1, PRKAG2, EIF4B, NFATC3, PPP2R2B, ATP2A2, MECOM, EPHA2, BAG4, PRKAR2A, SOCS5, CACNG8, MAP4K4, NCOA2, MTOR, RPS6KA2, ME1, NTRK2, PPP3CA, UBC, ADCY9, TSC2, BMP2, USP7, ACSL5, ATG12, INPP4B, PGAM5, FADS2, PLCD3, BMPR1B, LRP6, NFKB1, RIPK1, ARAP3, CDC25A, CCR7, MAGI1, SOCS6, WWC1, IRAK1, INPP1, INPP5B
Column: 41598_2017_19010_MOESM14_ESM.xlsx-LN2_vs_LN3-Unnamed_63
Caption: of each CoGE related to each 8 + 2 hallmarks. See also Supplementary Tables **7A**  Supplementary table 7A

Genes (115): IKBKE, SH2B3, CHEK1, ERCC5, SOCS5, PIK3AP1, WWC1, CASP7, STK4, UBA6, PSTPIP1, CTNNB1, UBE2J1, PABPC3, PPP2R2B, CHERP, FRS2, IGF1R, XIAP, UBOX5, RPS6KA2, MAP2K3, NCOA2, SMG7, INPP5B, HK2, IRAK1, HUWE1, PPP1CB, SRSF7, UBE4B, NEGR1, BMPR1B, ATP2A2, LIG4, SF3A1, TDG, SRRM1, CDC25A, THOC3, THRB, NCOR1, ITGB8, HSP90AB1, ABCA12, SF3A3, SOCS6, MALT1, UBE4A, IPPK, PARP4, TIAM1, SORT1, PPP3CA, BCAR1, PRKAR2A, SESN1, INPP4B, ATG12, DHX38, SLC2A1, BCL10, CCR7, PPP2R1B, SMNDC1, ERC1, NF2, TSC2, FBXW7, UBE2G1, DDB1, PIK3C2B, BMP2, ADCY9, DHX15, ABCG2, GNAI3, INPP5A, RIPK1, BAG4, DNM1L, PRKAG2, UPF2, GLS, STAT3, WWP1, NFKB1, NTRK2, STING1, PLCD3, RAP1A, PAK6, CDC14A, DIO1, NFATC3, NEO1, AQR, PGAM5, MAG, USP7, DPYD, CD22, CLP1, NRAS, CDC40, EP300, ZMAT3, SYNJ1, INPP1, FOXO3, VEGFA, UBE3A, THOC1, ANAPC1, MTOR
Column: 41598_2017_19010_MOESM14_ESM.xlsx-LN2_vs_LN3-Unnamed_65
Caption: of each CoGE related to each 8 + 2 hallmarks. See also Supplementary Tables **7A**  Supplementary table 7A

Genes (63): UBC, TSC2, RAP1A, VEGFA, FOXO3, ME1, RAPGEF6, USP7, BCAR1, NUDT9, TIAM1, EP300, LIG4, PPP1CB, AK4, POLR2C, DPYD, RPS6KA2, ABL2, CDC14A, AR, SLK, ANAPC1, POLR1A, NFKB1, STAT3, CTNNB1, FADS2, IGF1R, ADCY9, ERCC5, PRKAG2, NRG2, PGM3, PAICS, POLR2B, PAK6, NME7, PPP2R1B, CDC25A, CAB39, HK2, MAGI1, MAP2K3, GNAI3, ARAP3, POLR2A, PPP3CA, MTOR, ATG12, CAD, STK4, EIF4B, ACOX1, NT5C3A, EPHA2, GNE, CANT1, GFPT1, NRAS, CHEK1, ACSL5, DDB1
Column: 41598_2017_19010_MOESM14_ESM.xlsx-LN2_vs_LN3-Unnamed_67
Caption: of each CoGE related to each 8 + 2 hallmarks. See also Supplementary Tables **7A**  Supplementary table 7A

Genes (61): STAT3, MAG, DNM1L, ATP7A, PPP1CB, MTOR, PPP2R2B, STAM2, SOCS5, GNAI3, PGAM5, MAML2, SPRED1, CASP7, HK2, RAP1A, MAP2K3, NRAS, PPP2R1B, CD38, SOCS6, CTNNB1, CCR7, NEO1, TIAM1, VEGFA, DAGLA, EPHA2, TRPM7, SLC31A1, CLTB, ATP2A2, CACNG8, DNM2, STK4, SPP1, ADCY9, PRKAG2, FN1, NFATC3, DAG1, BMP2, EP300, LRP6, SLC2A1, BAG4, AVPR1A, NEGR1, FOXO3, IGF1R, ABL2, NFKB1, SLC30A1, PAK6, RIPK1, BCAR1, CD22, ITGB8, ATP6V1A, PPP3CA, UNC13A
Column: 41598_2017_19010_MOESM14_ESM.xlsx-LN2_vs_LN3-Unnamed_69
Caption: of each CoGE related to each 8 + 2 hallmarks. See also Supplementary Tables **7A**  Supplementary table 7A

Genes (209): ACAT2, MALT1, PIGM, POLR2A, SRSF7, PABPC3, DLD, FER, NEO1, DDX6, WWP1, EPHA2, SPRED1, NUP205, RARS1, STRAP, DNAJA1, AP4E1, NCOA2, AQR, GNAI3, AP3D1, ATP2A2, GEMIN5, GEMIN4, TRPV3, UBE2J1, EP300, PPP2R1B, UBE2G1, CDC40, TARS1, NRAS, STAT3, SOCS5, PSMD12, CD22, B3GNT5, EIF4B, TJP2, SP1, SPP1, DDB1, PTPN1, MAP2K3, TUBA4A, PPP3CA, MARS2, EIF5B, HUWE1, SGPL1, NTRK2, PAK6, EIF4G2, BAIAP2, UBE4A, DIAPH3, GALNT6, MPDZ, UBQLN2, SLIT2, DHX38, BAG4, UBA6, VEGFA, GLS, ERC1, FARS2, DIO1, UBOX5, DHX36, SOCS6, MTOR, SGMS2, RAP1A, NPFFR2, EIF3A, SLC12A2, UBE4B, THOC1, BCAR1, PHKB, HK2, EPS15, PLPP3, STAM2, EPB41L1, TIAM1, EHD1, AP1G1, EPHB6, SRRM1, CNOT7, VDAC2, PSD4, RIPK1, POLR1A, ACSL5, RAB11FIP2, SLC38A1, DHX15, RAB11FIP1, FMR1, SLC2A1, EEA1, ATG12, OR2W3, FBXW7, ARAP3, PIGA, BCL10, ME1, LRP6, CLTB, ETV6, RRBP1, SF3A1, EXOSC6, PSME3, KIF5B, DNAJA2, BMPR1B, PGAM5, BAK1, RANBP2, STING1, ITGB8, NEGR1, CDC25A, FLNB, ACTN4, RPS6KA2, IQGAP1, CASK, POLR2C, MAG, ANK1, FRS2, POP1, TLR6, SRGAP1, FOXO3, SORT1, NUP155, CASP7, TLR3, DIS3, WARS2, TJP1, SF3A3, FN1, PSTPIP1, THRB, ADCY9, GALNT7, MTREX, UPF2, ATP6V1A, DNM2, DLAT, SMNDC1, PPP1CB, GNAL, AVPR1A, SRGAP2, DNM1L, CTNNB1, DAG1, EPB41L3, BMP2, PLCD3, HSPH1, USP8, IGF1R, NFATC3, POLR2B, RAB3B, ANAPC1, UBC, DIAPH1, CNOT2, CD38, ACOX1, SAR1B, ALG11, UNC13A, SGMS1, YES1, CCR7, CNOT1, SH2B3, THOC3, NCOR1, XIAP, NUP214, UBE3A, PPP2R2B, FADS2, TSC2, PIWIL2, NFKB1, CHERP, VPS37B, MAGI1, GALNT4, HSP90AB1, AP3B1, IRAK1, IKBKE
Column: 41598_2017_19010_MOESM14_ESM.xlsx-LN2_vs_LN3-Unnamed_71
Caption: of each CoGE related to each 8 + 2 hallmarks. See also Supplementary Tables **7A**  Supplementary table 7A

Genes (146): ITGB8, PAICS, ZMAT3, PPP2R2B, TSC2, PEX13, MBOAT1, PIK3C2B, PSMD12, PIGM, MAP4K4, ACLY, ALPI, EIF4B, PLPP3, POLR2A, HSD17B12, MARS2, DSE, ACSL5, ME1, CAD, NUDT19, HSP90AB1, STAT3, FOXO3, CAB39, RDH10, VEGFA, SYNJ1, INPP4B, SP1, IGF1R, ADCY9, TAF8, MTOR, ELN, SGMS2, SGPL1, ATP2A2, NCOR1, PTPN1, KCNJ15, TIGAR, RAP1A, NTRK2, AP3B1, STS, ACOX1, DLAT, B3GNT5, INPP5B, DPYD, TAF3, HIBCH, AMD1, AACS, GFPT1, PPP3CA, SLC51A, ATP6V1A, GALNT6, GNAI3, PGM3, NME7, INPP5A, PPP2R1B, TIAM1, GNAL, AGL, FLNB, UBC, NFKB1, PAK6, NRAS, ABCG2, TAF13, POLR2B, CACNG8, LCLAT1, MECOM, SORT1, NT5C3A, INPP1, PTGIS, CHEK1, CLTB, FADS2, SUCLA2, DLD, POLR2C, MAP2K3, DUSP10, SLC12A2, AP4E1, AVPR1A, CD38, PRKAG2, PIK3AP1, PRKAR2A, IPPK, CTNNB1, AK4, EP300, NCOA2, NUDT9, PPP1CB, NFATC3, MTHFR, SPP1, SLC2A1, PIGA, RPS6KA2, HK2, ELOVL5, CANT1, VDAC2, GALNT7, EPHA2, DIO1, PLCD3, AP3D1, FN1, ACAT2, NDUFS1, AP1G1, THRB, LPCAT3, SESN1, CMBL, GLS, STK4, POLR1A, NSDHL, GALNT4, NRG2, GNE, BPNT1, HS6ST1, PYGB, NCEH1, ALG11, PSME3, PHKB, SGMS1, ABL2
Column: 41598_2017_19010_MOESM14_ESM.xlsx-LN2_vs_LN3-Unnamed_73
Caption: of each CoGE related to each 8 + 2 hallmarks. See also Supplementary Tables **7A**  Supplementary table 7A

Genes (122): WWC1, STAT3, UTP14A, NFATC3, ITGB8, PSME3, USP8, NFKB1, ADCY9, PLPP3, MPHOSPH10, NCOR1, INPP5B, ACTN4, ATP6V1A, SOCS5, DAG1, ANAPC1, SYNJ1, RIPK1, TLR6, ATG12, PPP2R2B, PPP1CB, PIK3AP1, HEATR1, EHD1, NCOA2, TIAM1, BCAR1, VEGFA, STAM2, EPS15, CTNNB1, NOB1, UBA6, POP1, ATP2A2, CLTB, TUBA4A, SOCS6, IRAK1, FBXW7, UBE2J1, CD38, SLC2A1, ACSL5, PSD4, GAR1, NEO1, PIK3C2B, UTP15, TSC2, UBE4B, IKBKE, SPP1, BAG4, EEA1, PSTPIP1, FHL2, UBE4A, FN1, MALT1, MAP2K3, RAP1A, IPPK, GNAI3, DNM2, AFG2A, PWP2, ARAP3, PRKAG2, NEGR1, MAG, BCL10, BMP2, NRAS, UBE2G1, INPP1, RAB11FIP1, STING1, WDR36, IGF1R, CCR7, INPP4B, PGAM5, FOXO3, PLCD3, PPP2R1B, BMPR1B, HSPA4, RIOK1, RAB11FIP2, UBOX5, DIO1, THRB, INPP5A, SPRED1, MARCO, EP300, HUWE1, XIAP, MTOR, BMS1, SBDS, PAK6, NOL6, VPS37B, ERC1, PPP3CA, CD22, DNM1L, UTP14C, WWP1, REXO1, HSP90AB1, TLR3, PRKAR2A, CASP7, UBE3A, NF2, DDB1
Column: 41598_2017_19010_MOESM14_ESM.xlsx-LN2_vs_LN3-Unnamed_75
Caption: of each CoGE related to each 8 + 2 hallmarks. See also Supplementary Tables **7A**  Supplementary table 7A

Genes (43): VEGFA, STAT3, CDC25A, CHEK1, AR, GLS, SP1, STK4, DDB1, MTOR, HSP90AB1, TMPRSS2, JMJD1C, USP7, RAP1A, NKX3-1, CTNNB1, SND1, BMP2, EGR2, UBE3A, XIAP, PAK6, NRAS, ACTN4, CDK14, NFKB1, IGF1R, GOLPH3, EP300, FOXO3, CCDC6, BAK1, ETV6, H3-5, FN1, CHD4, CCR7, NCOR1, SLC2A1, FUS, MECOM, APPL1
Column: 41598_2017_19010_MOESM14_ESM.xlsx-LN2_vs_LN3-Unnamed_77
Caption: of each CoGE related to each 8 + 2 hallmarks. See also Supplementary Tables **7A**  Supplementary table 7A

Genes (80): UBE2J1, BCAR1, EEA1, ATP2A2, RIPK1, DAG1, PPP3CA, SRSF7, EGR2, RPS6KA2, TUBA4A, VDAC2, EIF4G2, TLR6, GATA3, MAP2K3, VEGFA, CTNNB1, RO60, GYPC, NFKB1, RAP1A, EP300, H3-5, TAF3, ADCY9, DNM2, IGF1R, NFATC3, CHEK1, SLC12A2, GNAI3, SAR1B, PPP1CB, PALB2, HK2, TJP1, TMPRSS2, TLR3, FLNB, ACTN4, POLR2C, TAF13, SLC2A1, HTT, XIAP, BCL10, CASP7, ITGB8, POLR2A, TJP2, DIAPH1, GNAL, ANAPC1, PPP2R1B, ATP6V1A, ABL2, CD2AP, MTOR, SP1, POLR2B, IRAK1, PSME3, CACNG8, DDB1, NDUFS1, UBE2G1, CLTB, PPP2R2B, ADAM10, PRKAG2, USP7, HCFC1, IKBKE, NTRK2, MALT1, STAT3, FN1, NRAS, MLXIP
Column: 41598_2017_19010_MOESM14_ESM.xlsx-LN2_vs_LN3-Unnamed_79
Caption: of each CoGE related to each 8 + 2 hallmarks. See also Supplementary Tables **7A**  Supplementary table 7A

Genes (23): FGF18, CACNA1I, CYP11A1, GP5, ANGPT4, SERPINE1, SOCS1, SOX2, RAB3A, BCL2A1, CAMK2A, DLG4, GABBR1, EPOR, FRAT1, HSPG2, FGF13, SKAP1, THBS4, EGF, SMO, HSD17B8, FABP6
Column: 41598_2017_19010_MOESM14_ESM.xlsx-LN2_vs_LN3-Unnamed_81
Caption: of each CoGE related to each 8 + 2 hallmarks. See also Supplementary Tables **7A**  Supplementary table 7A

Genes (16): SOCS1, SOX2, FABP6, DLG4, FGF13, ANGPT4, BCL2A1, FGF18, FRAT1, GABBR1, CAMK2A, SKAP1, CACNA1I, SERPINE1, CXCL9, EGF
Column: 41598_2017_19010_MOESM14_ESM.xlsx-LN2_vs_LN3-Unnamed_83
Caption: of each CoGE related to each 8 + 2 hallmarks. See also Supplementary Tables **7A**  Supplementary table 7A

Genes (16): CXCL9, SIGLEC1, ANGPT4, BEX3, EGF, SOCS1, HLA-B, BCL2A1, CAMK2A, PABPC1L, HLA-DRB1, ICAM2, SERPINE1, DLG4, ACP5, SOX2
Column: 41598_2017_19010_MOESM14_ESM.xlsx-LN2_vs_LN3-Unnamed_85
Caption: of each CoGE related to each 8 + 2 hallmarks. See also Supplementary Tables **7A**  Supplementary table 7A

Genes (11): CAMK2A, SERPINE1, ANGPT4, FGF13, PDE4B, DLG4, SKAP1, FGF18, SOX2, FABP6, EGF
Column: 41598_2017_19010_MOESM14_ESM.xlsx-LN2_vs_LN3-Unnamed_87
Caption: of each CoGE related to each 8 + 2 hallmarks. See also Supplementary Tables **7A**  Supplementary table 7A

Genes (20): HSPG2, THBS4, EGF, GP5, FGF18, ANGPT4, EPOR, HLA-B, FRAT1, SMO, SIGLEC1, ICAM2, HLA-DRB1, CAMK2A, KCNJ12, CXCL9, SOCS1, FGF13, SERPINE1, RAB3A
Column: 41598_2017_19010_MOESM14_ESM.xlsx-LN2_vs_LN3-Unnamed_89
Caption: of each CoGE related to each 8 + 2 hallmarks. See also Supplementary Tables **7A**  Supplementary table 7A

Genes (43): ITGAX, FGF18, CACNA1I, SMO, PARVB, SERPINE1, ANGPT4, HLA-DRB1, CAMK2A, PABPC1L, EPOR, OR56B4, HSPG2, EGF, ICAM2, RGS3, GP5, ACP5, GABBR1, CTSB, KCNJ12, EIF4A2, THBS4, RAB3A, CXCL9, CERS3, BEX3, DLG4, SOCS1, FABP6, GAA, SIGLEC1, CRYAB, PIGZ, ACAP1, HLA-B, BCL2A1, RGS9, AP3B2, FGF13, PPP1R1B, ASIC1, FRAT1
Column: 41598_2017_19010_MOESM14_ESM.xlsx-LN2_vs_LN3-Unnamed_91
Caption: of each CoGE related to each 8 + 2 hallmarks. See also Supplementary Tables **7A**  Supplementary table 7A

Genes (29): RAB3A, CAMK2A, EGF, CTSB, SERPINE1, CYP11A1, RGS9, PIGZ, NR1H4, GABBR1, ACP5, SOCS1, ACSS3, GAA, PDE4B, FGF18, HSD17B8, THBS4, AP3B2, ALDH4A1, CERS3, FGF13, CACNA1I, EPOR, APOB, ANGPT4, FABP6, HS6ST3, IL4I1
Column: 41598_2017_19010_MOESM14_ESM.xlsx-LN2_vs_LN3-Unnamed_93
Caption: of each CoGE related to each 8 + 2 hallmarks. See also Supplementary Tables **7A**  Supplementary table 7A

Genes (21): SIGLEC1, CTSB, BCL2A1, SERPINE1, OSCAR, ICAM2, DLG4, THBS4, CXCL9, HLA-B, SOX2, EGF, ACAP1, GAR1, HSPG2, ACP5, EPOR, SOCS1, COLEC11, HLA-DRB1, GP5
Column: 41598_2017_19010_MOESM14_ESM.xlsx-LN2_vs_LN3-Unnamed_95
Caption: of each CoGE related to each 8 + 2 hallmarks. See also Supplementary Tables **7A**  Supplementary table 7A

Genes (10): SULT1A1, SMO, FGF13, CAMK2A, HLA-B, FGF18, SOCS1, EGF, BCL2A1, H2BC17
Column: 41598_2017_19010_MOESM14_ESM.xlsx-LN2_vs_LN3-Unnamed_97
Caption: of each CoGE related to each 8 + 2 hallmarks. See also Supplementary Tables **7A**  Supplementary table 7A

Genes (23): DNAL4, EGF, H2BC17, SOCS1, H2AC6, GABBR1, PDE4B, H2AC17, RGS9, HLA-B, HSPG2, THBS4, HNF4G, ACP5, DMD, PPP1R1B, SNCAIP, HLA-DRB1, ITGAX, SERPINE1, DLG4, CAMK2A, H2AC25
Column: 41598_2017_19010_MOESM14_ESM.xlsx-LN2_vs_LN3-Unnamed_99
Caption: of each CoGE related to each 8 + 2 hallmarks. See also Supplementary Tables **7A**  Supplementary table 7A

Genes (207): NOTCH1, DGKA, DGKH, IL4R, PERP, TNFSF10, LCK, PER3, IL20RA, HSPA1A, TNXB, ITPKC, DUSP6, E2F5, PDE1C, CX3CL1, NR4A1, ADIPOR1, ITGA9, DUSP7, FGF5, DUSP8, GNA15, MCL1, CASP9, CACNA2D2, PIK3CB, RAC2, SULT2B1, MKNK2, OCRL, SGK3, FZD5, F2R, CACNB1, SPRY2, CDKN1A, RASA2, ADCY7, ATP6V0D2, SCD, ACVR1C, RIGI, CCND2, RAP1GAP, LAMA3, IL15RA, ACOX2, SREBF1, ITGA10, DGKQ, LAMB3, TNFSF14, ICAM1, BIRC3, CHEK2, PRKD2, CFLAR, ADORA2B, SESN2, LTB, IL11, SOCS2, CAMK2B, CYP2J2, CTNNBIP1, FST, RASSF5, PIP4K2C, VAV1, SPRY1, SFN, MYC, RASSF6, MAPK10, CD247, NKD2, TP73, RPS6KA1, FYB1, LPAR6, INPP4A, CD82, CXCL8, LYN, SDC1, AMOT, INPP5J, CHRM3, TICAM1, ITGA6, IFNGR2, SH2D2A, EDN1, THBS1, LPAR2, PAK1, JAK2, HSD11B2, ID1, AFDN, PTK2, GAB2, CAMK2D, WNT10A, SOCS7, ACVR1B, DOCK4, PRKCD, CRB1, FAS, ATP6V1F, BMP6, RAPGEF5, VANGL2, TAF12, ITGB4, LAMC2, TCF7L1, TF, DUSP16, SGK1, NOTCH3, BCL2L1, ESR1, PLA2G4E, TNF, TGFA, PMAIP1, ACSL3, KDR, ITPKB, FGFR2, RASGRF1, TLR2, NFKBIE, NGFR, TAOK3, CISH, PLD2, RASGRP2, STAT4, COL4A1, ITGA2, ACACA, LAMB1, LIPE, PTAFR, CYP1A1, SPRED3, COL4A4, ITGB6, ITGA3, SLC27A2, PRKCQ, ITGB2, ITCH, STAT2, PTGS2, ELK4, SMURF2, PPP2R5A, PDGFD, MAP2K3, CBLC, SOCS3, MMP9, MAPKAPK3, DLG1, SOD2, JAK3, MAPK13, IL20RB, NTF4, JAG1, ITGA7, CDC26, PTPN6, ACVR2B, RAG1, PARD6G, BHLHE40, BTC, NFKB2, ITGA1, FGFR3, PAK3, AGRN, UGT1A6, FOXO4, CREB5, ADCY6, LAMA5, VWF, INHBE, WNT4, PRKG2, CD14, PTK2B, ADRB2, AGAP2, P2RX7, RAPGEF3, CALML5, WNT7A, PLK3, STK3
Column: 41598_2017_19010_MOESM14_ESM.xlsx-LN2_vs_LN3-Unnamed_101
Caption: of each CoGE related to each 8 + 2 hallmarks. See also Supplementary Tables **7A**  Supplementary table 7A

Genes (154): TNF, CD14, RASSF5, TICAM1, RAC2, NCF1, TCF7L1, STAT2, THBS1, INPP5J, KDR, NGFR, NKD2, EDN1, RAPGEF3, JAK2, F2R, GRK3, TGFA, NR4A1, CALML5, DOCK4, ACOX2, PRKCQ, PRKCD, MMP9, FLOT2, LYN, FGFR3, OCRL, CXCL16, PTK2, SREBF1, CREB5, PLD2, AMOT, CX3CL1, DLG1, CASP9, SOCS3, SH2D2A, PTGS2, CACNB1, CISH, BTC, RASSF6, SFN, ITGB2, ELK4, E2F5, PIK3CB, MKNK2, CDKN1A, PARD6G, PPP1R3D, PIP4K2C, PTPN6, PDGFD, CAMK2B, CXCL8, PTPRF, ITPKB, CRB1, SGK3, DGKA, ITCH, LTB, DUSP7, BIRC3, NTF4, RIGI, GRK5, RASGRP2, FAS, FGF5, GRK2, NFKBIE, JAK3, MAP2K3, AFDN, PLA2G4E, STK3, RAPGEF5, PTK2B, HSPA1A, LCK, AGAP2, MYC, CFLAR, RAG1, FOXO4, VAV1, PLK3, CCND2, RAP1GAP, JAG1, DGKH, SOCS7, ADCY6, SGK1, VANGL2, CBLC, CD247, RASGRF1, ACSL3, MAPK10, WNT4, DUSP8, SOD2, DUSP16, RPS6KA1, PAK1, NOTCH1, TNFSF14, DUSP6, FGFR2, TNFSF10, ADORA2B, CAMK2D, TAOK3, PAK3, LPAR2, CACNA2D2, BCL2L1, MAPK13, SLC27A2, NOTCH3, CHEK2, GAB2, DGKQ, WNT7A, PRKD2, CTNNBIP1, CDC26, LIPE, ID1, BMP6, FZD5, IFNGR2, ICAM1, FYB1, ADCY7, INPP4A, ITPKC, ESR1, ACACA, NFKB2, RASA2, TF, MAPKAPK3, SCD, SOCS2, WNT10A, TP73
Column: 41598_2017_19010_MOESM14_ESM.xlsx-LN2_vs_LN3-Unnamed_103
Caption: of each CoGE related to each 8 + 2 hallmarks. See also Supplementary Tables **7A**  Supplementary table 7A

Genes (177): ABCA10, INPP4A, CDKN1A, AGAP2, PLK3, AIM2, CXCL16, PIP4K2C, JAK3, RPS6KA1, ALDH3A1, RIGI, POLB, POLR3D, NTF4, CLDN16, GAB2, IL1RAP, DLG1, CLDN4, MAP2K3, NTNG1, GRK3, PTGS2, F11R, ICAM1, FOXO4, CDH5, DGKQ, ITGA9, DGKH, ADCY6, PAK3, PIK3CB, NCAM2, IFNGR2, HLA-DQB1, CASP1, CREB5, NOTCH1, LTB, PDCD1LG2, IL15RA, PARD6G, GGT6, UGT1A6, ALDH3B2, CD86, CHEK2, ITGB2, ABCA7, ZNF274, ABCA6, PERP, MMP9, FBXO2, CALML5, FAS, NGFR, PRKCD, NTNG2, GRK5, CGAS, CD14, PRKCQ, GSTO2, SOCS3, HLA-DOB, BIRC3, TNFSF14, DAPP1, BMP6, CCND2, SOCS2, CD274, EDN1, NFASC, JAG1, AMOT, ITPKB, DGKA, ADCY7, NRCAM, CD247, MAPK10, SOD2, PTPN6, OCRL, PAK1, WNT7A, CAPN1, PLA2G4E, GRK2, TICAM1, CX3CL1, ABCA2, CYP1A1, XDH, CISH, NOTCH3, AOX1, LCK, STK3, SDC1, SOCS7, NECTIN1, LYN, CDH3, GLUD2, CDC26, NEIL1, SFN, CAMK2D, PRPF40B, TNF, NFKBIE, NCF1, ITGA6, WNT4, MGST2, PAPOLG, TAP1, PVR, NFKB2, NLRP3, SGK1, MKNK2, STAT2, UBA7, RASGRP2, SMURF2, FZD5, TNFSF10, CBLC, CD82, HLA-C, SESN2, PYCARD, JAK2, ITCH, ERCC6, PMAIP1, CXCL8, CASP9, MEFV, IL18, E2F5, KLHL13, HSPA1A, ALDH1A3, POLD4, PTPRF, WNT10A, BCL2L1, TF, ITPKC, MAPK13, CAMK2B, RAG1, CFLAR, ESR1, SGK3, PPP2R5A, ID1, BIVM, RAC2, VAV1, THBS1, RASSF6, PTK2, INPP5J, PTK2B, CNTN1, TCF7L1, MYC, TP73, CRB1
Column: 41598_2017_19010_MOESM14_ESM.xlsx-LN2_vs_LN3-Unnamed_105
Caption: of each CoGE related to each 8 + 2 hallmarks. See also Supplementary Tables **7A**  Supplementary table 7A

Paper: PMC5792437 (part 58 of 66)
